Gene lists read by software from the paper's tables and supplementary files (Rummagene). Names were converted to human gene symbols, whatever the organism studied; row order is not kept.

Genes (38): APCDD1, ARC, ATXN1, CACNA1A, CACNA2D1, CACNG3, CLDN5, CNP, CPLX2, CREB1, CXCL12, EDNRB, EGR1, EGR2, EPHX2, FOS, GRIA1, HOMER1, HRH1, HSD11B1, HTR2C, KCNB1, KDR, KIF1B, NR2C2, NTRK2, PLIN2, RAB11A, RAB14, S100A9, SLC1A2, SLC1A3, SLC6A13, SOD1, SULT1A1, SYN2, TPM1, TTR
Column: v1.xml-Table_2-OntologicalCategory

Paper: PMC3507324
